Paper: PMC12484817
Gene lists read by software from the paper's tables and supplementary files (Rummagene). Names were converted to human gene symbols, whatever the organism studied; row order is not kept.

Column: 41598_2025_Article_9345.nxml-Table_2-Functions; 41598_2025_Article_9345.nxml-Table_4-Functions; 41598_2025_Article_9345.nxml-Table_5-Functions
Genes (9): ATP5PF F10 F11 F12 F3 F5 F7 F8 F9

Column: 41598_2025_Article_9345.nxml-Table_7-Functions; 41598_2025_Article_9345.nxml-Table_8-Functions; 41598_2025_Article_9345.nxml-Table_9-Functions
Genes (7): ATP5PF F10 F3 F5 F7 F8 F9
